Paper: PMC4302035
Source: Rummagene, which extracts columns of genes from supplementary tables. Genes are given as human symbols even where the study used another organism, and not in the table's order.

Column: v1.xml-Table_2-Gene_DRGs
Genes (12): TRPA1 ASIC3 ASIC1 ASIC2 TRPM8 TRPM3 P2RX3 P2RX4 P2RX5 P2RY1 TRPV1 GDNF
